Paper: PMC7844268
Source: Rummagene, which extracts columns of genes from supplementary tables. Genes are given as human symbols even where the study used another organism, and not in the table's order.

Column: 41598_2021_81106_MOESM1_ESM.xlsx-TableS1-Gene
Caption: a germline truncating variant c.1516G > T;p.E506* in the MRE11A gene (Methodology, and Table **S1**)  Supplementary information
Genes (6): MRE11, PDGFRA, MST1R, POLD1, PIK3C2G, ERCC3
